Paper: PMC8615131
Gene lists read by software from the paper's tables and supplementary files (Rummagene). Names were converted to human gene symbols, whatever the organism studied; row order is not kept.

Column: antioxidants-10-01799.nxml--Unnamed_0
Caption: widely distributed throughout the lung and expressed in diverse cell types within the lung (**Table 2**)  Expression profile of NADPH oxidase homologs in the lungNOX1NOX2/CYBBNOX3/gp91phoxNOX4NOX5DUOX1DUOX2
Genes (5): DUOX1, DUOX2, NOX1, NOX4, NOX5
